Paper: PMC4460760
Gene lists read by software from the paper's tables and supplementary files (Rummagene). Names were converted to human gene symbols, whatever the organism studied; row order is not kept.

Column: 12885_2015_Article_1469.nxml--Abbreviation
Caption: primer and fluorescent TaqMan probes were selected within a list of predesigned assays (Table **2**)  Mediators of tumor lipid homeostasis and invasionLRP1CD36VLDLRLDLRGene:SCARB1ABCA1HMG-CoARFASNACAT1CAV1LXR-αSREBP1SREBP2MMP-2MMP-9TIMP1CTSS
Genes (14): ABCA1, ACAT1, CAV1, CD36, CTSS, FASN, LDLR, LRP1, MMP2, MMP9, SREBF1, SREBF2, TIMP1, VLDLR
